Paper: PMC11093213
Gene lists read by software from the paper's tables and supplementary files (Rummagene). Names were converted to human gene symbols, whatever the organism studied; row order is not kept.

Column: CAS-115-1417-s001.docx-4-Gene
Genes (30): AHNAK2, ARID1A, ATM, CDKN1A, CREBBP, CSMD3, CUBN, ELF3, EP300, ERBB2, FAT4, FGFR3, FLG, HMCN1, KDM6A, KMT2A, KMT2C, KMT2D, MACF1, MUC16, OBSCN, PIK3CA, RB1, RYR2, STAG2, SYNE1, TP53, TTN, XIRP2, ZFHX4
